Paper: PMC5440599
Gene lists read by software from the paper's tables and supplementary files (Rummagene). Names were converted to human gene symbols, whatever the organism studied; row order is not kept.

Column: mmc1.docx-9-Cytokine_Chemokine
Caption: Supplementary material
Genes (8): IL2, IL4, IL15, IL6, IL5, IL10, IL17A, IL13
